Source: Rummagene, which extracts columns of genes from supplementary tables. Genes are given as human symbols even where the study used another organism, and not in the table's order.

Genes (324): ABCB11, ABTB2, ACKR3, ADAMTS18, ADAP1, ADARB2, ADCY9, ADGRA1, ADGRB1, AGPAT5, AHNAK, ALDH1L1, ALK, ALX4, ANKAR, ANKRD33B, APOBEC3G, APOL6, ARHGAP22, ARHGAP23, ARL4D, ARX, ATP4B, ATP6V1E2, AVPR1A, BMX, BRD3OS, BRF1, BRSK2, C1orf159, C3, CA4, CABP4, CBX4, CCDC175, CCDC85C, CCNI2, CCNO, CD81, CDC50B, CDH8, CDKL5, CEMIP, CFAP299, CFAP95, CFB, CHD5, CHD6, CHST3, CIMIP2A, CITED1, CKB, CLDN16, CLIC1, CLNK, COL22A1, COL4A2, COL5A3, COX6B2, CPED1, CPLANE2, CPNE4, CRYGA, CSRNP3, CT83, CYP1B1, DAB1, DBH, DCHS1, DDC, DDX60, DENND2B, DIP2C, DLG2, DLGAP2, DLX5, DMRTA2, DNAH6, DOCK2, DPT, DTX1, EBF3, EDA2R, EDN2, EEIG2, ELFN2, ELOVL2, EN1, ENTREP2, ETFRF1, EVX1, F11, FA2H, FAM20C, FAT1, FBN1, FBXL18, FER, FERMT1, FHIP2A, FMNL1, FOXF1, FPR3, FREM2, FSTL4, FUT4, FXYD7, FZD10, G0S2, GABRD, GABRG3, GAPT, GDF6, GLP2R, GP5, GPC6, GPR88, GRIK3, GSC, H1-3, H4C13, HAND2, HAS1, HCLS1, HDAC4, HOXA2, HOXA5, HOXB1, HOXB2, HOXB3, HOXB4, HOXB6, HOXB7, HS3ST2, HTR2C, HTR3B, IGFBP4, IGFBPL1, IL18RAP, INPP5A, IRS1, IRS2, IRX5, ISG15, JAM3, KCNE5, KCNG2, KCNK3, KCNN2, KHDRBS3, KLB, KLF4, KLHL14, KNDC1, KRT7, KRT83, KSR1, LAD1, LAMA1, LAMP5, LARS2, LEKR1, LGALS2, LIPC, LMBRD1, LMO4, LMTK1, LMTK3, LRBA, LRCH2, LRMDA, LRP5, LRRC47, LRRN4, LTBP1, MAN1C1, MCCC2, MDGA2, MEDAG, MEGF6, MMP14, MRGPRD, MTSS1, MUC2, MYH10, MYH8, MYL1, MYL5, MYO7B, MYT1L, NALF1, NEURL1B, NINL, NLRP14, NOS1, NOTCH2, NOTO, NPAS2, NRSN1, NTNG2, NXN, OC90, OCA2, OCM2, OR9Q2, OSR1, PABPC4L, PADI2, PARP4, PAX9, PCK1, PDIA6, PDK4, PEBP4, PHACTR1, PHLDB1, PIH1D1, PIK3R5, PINX1, PKNOX2, PLAC1, PLCH2, POM121, POU2AF2, PPP2CA, PRKCA, PRKCE, PROC, PSMD8, PTGDR2, PTP4A1, PYROXD2, RAB40C, RAB41, RALGPS2, RASA3, RASAL1, RDH5, RGS14, RHBDL3, ROBO1, RPH3AL, RPS6KA2, RRP7A, RSAD2, RUNX3, SAFB2, SAMD11, SCARA5, SCGB2B2, SDK1, SEL1L3, SERTAD2, SFRP4, SHANK2, SHISA6, SIX6, SKAP2, SLAMF1, SLC10A6, SLC12A7, SLC12A8, SLC17A6, SLC17A7, SLC2A14, SLC5A7, SLC60A1, SMCP, SMPD3, SMPX, SMTNL1, SMYD4, SND1, SNTG2, SNX29, SORD, SOX18, SPEG, SPRING1, SPRYD3, SSC5D, SSH1, SULT6B1, TBX15, TBX18, TCERG1L, TEAD1, TEX13B, TFAP4, TFF2, THSD7A, TIPE3, TLR5, TMEM120A, TMEM132D, TMEM186, TNF, TNFRSF17, TNXB, TRAK1, TRIM26, TRRAP, TSHZ2, TTC39A, TULP1, UBA7, UBQLN3, UNC13C, USP13, USP28, USP42, VWF, XXYLT1, ZCCHC14, ZCCHC24, ZDHHC21, ZG16B, ZHX2, ZNF212, ZNF395, ZNF423, ZNF718, ZNF804B, ZPLD1
Column: pone.0160517.s011.xlsx-chondrogenic-UCSC_REFGENE_NAME
Caption: tissue specific and common CpGs, were identified in all engineered tissue types (Table 7). **S11 file**  Tables for each engineered tissue type of differentially methylated loci (with FDR<0.05 and 10% mean methylation difference).(XLSX)  Click here for additional data file

Genes (296): ABCB11, ABTB2, ACKR3, ADAP1, ADARB2, ADGRA1, ADHFE1, ADRA1D, AEN, AGBL1, AHNAK, ALK, ALX4, AMPD1, ANKFY1, ANKRD33B, APOBEC3G, APOL6, ARFGEF3, ARHGAP22, ARID5B, ASB1, ATP10A, B4GALT1, BCAS1, BEND6, BMX, BRF1, C10orf90, C1orf141, C1orf159, C4orf50, C6orf58, C8orf74, C9orf153, CABP4, CAMTA1, CARD11, CCDC28B, CCDC85C, CCN5, CCNI2, CD300E, CD9, CDC50B, CDH13, CDH6, CDKL2, CDYL, CFAP95, CFHR5, CGB8, CKB, CLEC16A, CNOT10, CNTNAP2, CPM, CPNE4, CRYL1, CSNK1G1, CSRNP3, CST7, CUX2, DAB1, DGKI, DIP2C, DLGAP2, DLGAP3, DNAAF5, DNAJC9, DOCK2, DORIP1, DPYSL3, DRC7, DTHD1, EBF1, EBF3, EEF2K, EFNA5, EIF3H, ELK3, ELOVL2, EN1, ENTREP2, EPB41L5, EPGN, EPHA6, EPHB1, EVX1, F11, FA2H, FAM20C, FAT1, FBN1, FBXL18, FGF2, FMN1, FMNL2, FOXF1, FRYL, FUT4, FXYD7, FZR1, GABRG3, GAK, GAPT, GBF1, GDF6, GJA4, GLI2, GLIS1, GLS, GPC6, GPR39, GRIK3, GRM3, GUCA1C, HAND2, HCLS1, HDAC4, HDDC2, HLCS, HOOK1, HORMAD2, HOXA2, HOXA3, HOXA4, HOXA5, HOXB1, HOXB2, HOXB3, HOXB4, HOXB6, HOXB7, HS3ST2, HTR3B, IGDCC4, IL18RAP, IL31RA, INPP5A, IQCK, IRS2, ISL1, ISL2, JAM3, JPH3, KANSL1, KCNG2, KCNN4, KHDRBS3, KLB, KLF4, KLHL29, KLHL30, KNDC1, KRT33A, KRT83, KSR1, L3MBTL4, LAMA1, LARS2, LCP2, LHFPL7, LMBRD1, LMF1, LRATD2, LRBA, LRCH2, LRP5, LRRC74A, LRRN4, MACF1, MCCC2, MCPH1, MDGA1, MDGA2, MEDAG, MIGA1, MKRN3, MMP3, MMP9, MTSS1, MYH8, MYO5C, MYT1L, NALF1, NBAS, NCAM2, NLRP14, NOS1, NOX4, NR2C2, NRSN1, NTNG2, NXN, OC90, OCA2, OR51T1, OR9Q2, OSR1, OTOS, PADI6, PARP4, PBX1, PCK1, PDE6A, PDHA1, PEAK1, PEBP4, PEX14, PGLYRP1, PHACTR1, PIK3C2G, PKD2L1, PLA2G4D, PPP1R11, PPP2R2A, PRKCE, PRMT8, PRSS23, PSMD8, PYROXD2, RALGPS2, RAN, RASGEF1A, RBM15, RHBDL3, RIMBP2, RNF141, RNF220, RPS6KA2, RSAD2, RSPO2, SAMD11, SDK1, SELENOI, SHANK2, SHC4, SIX1, SIX2, SIX6, SKAP2, SLC10A7, SLC12A7, SLC25A40, SLC44A4, SLC46A1, SLC6A3, SMCP, SMPX, SMTNL1, SND1, SNED1, SNX29, SORD, SORL1, SPCS3, SPEG, SQOR, SRSF4, STK32C, SULT6B1, SYNJ2, TBX15, TBX18, TCERG1L, TGFBR3, THSD7A, TLR5, TLX1, TMCO4, TMEM132D, TMEM181, TMEM244, TMEM52B, TNS3, TNXB, TRHR, TRIM26, TRIP13, TRPM1, TTC39A, TUBGCP6, UBA7, URB1, USP13, USP28, VAX2, VEZF1, VWF, XXYLT1, ZCCHC14, ZIC3, ZMIZ1, ZNF395, ZNF804B
Column: pone.0160517.s011.xlsx-osteogenic-UCSC_REFGENE_NAME

Genes (59): ADARB2, ADGB, AGBL1, AOX1, APOBEC3G, ARHGAP22, ARID5B, ATP6AP1, BMX, CCDC28B, CKB, CMAS, CPNE4, DEFB132, DIP2C, DOCK2, ELK3, ELOVL2, FGB, FXYD7, GAB2, GDF6, GLIS1, GRIK3, GRM3, HAS1, HCLS1, HOXA5, HOXB1, HOXB2, HOXB3, HOXB4, HOXB6, KHDRBS3, KIAA0825, KLB, KRT7, LAMA1, LCN9, LRMDA, MRGPRE, NR2C2, OTULIN, PARP4, PHACTR1, PRKCE, SH3RF1, SKAP2, SLC22A3, SLC25A37, SNTB1, SNTG1, SULT6B1, TAOK3, TBX15, TENM2, TNFRSF17, TTC39A, XRCC1
Column: pone.0160517.s011.xlsx-tenogenic-UCSC_REFGENE_NAME

Genes (430): ABCB1, ABCC3, ABI3BP, ACSS3, ACTMAP, ADAMTS13, ADAMTS7, ADARB1, ADGRB3, ADPGK, ADRA2A, AGFG2, AHDC1, ALX1, ANK3, ANKEF1, ANKH, ANKRD53, ANP32B, AQP3, ARHGAP26, ARHGEF28, ARID3B, ASAP1, ASAP2, ASPN, ASTN2, ASXL3, ATN1, ATXN2, ATXN2L, B3GALT2, BAZ2A, BCL11B, BCL2L1, BCL9L, BCORL1, BDNF, BEST2, BICDL1, BMP2, BMPR1B, BNC1, BRD4, BRPF3, BTN2A1, C14orf39, C16orf46, C1GALT1C1L, C1QTNF3, C1orf54, C6, C6orf132, C9, CA11, CA2, CA3, CADM3, CALCRL, CAPRIN2, CARD10, CBFB, CCBE1, CCL2, CCN5, CCND2, CCR1, CD14, CD200, CD83, CDHR2, CFAP251, CFAP90, CFI, CH25H, CHIA, CITED2, CIZ1, CKMT1A, CLU, CLVS2, CNOT3, CNTNAP3, CNTNAP3B, CNTNAP4, COL24A1, COL2A1, COL9A2, COL9A3, COPS8, CPA4, CPA6, CREBBP, CREG2, CRISP1, CSMD3, CSNK1D, CST6, CTIF, CTSC, CTU1, CXCL14, DAPK1, DDIAS, DDIT4L, DGKA, DLGAP1, DNAH2, DOK5, DSG2, DSG3, EBF2, ECT2L, EFCAB5, ELFN2, EML1, EMSY, EMX2, ENDOU, ENPEP, EP400, EPAS1, EPHA3, EPHA7, ERCC2, EREG, ERO1B, ETFB, ETNK2, ETV1, EXPH5, FAIM, FAM184A, FAM193A, FAM222B, FBXL8, FBXO15, FBXO24, FGF8, FGFR2, FLNB, FMO3, FNBP1, FOSL1, FOXC2, FOXP2, FRK, FSIP2, FXYD5, GADD45A, GAP43, GCA, GFRA1, GPRC5B, GREB1L, GRM1, H2AC25, HAO2, HAS1, HCFC1, HEG1, HEPH, HGF, HIC1, HLA-DQA1, HM13, HOPX, HOXA11, HOXA13, HOXA3, HOXA6, HOXB3, HOXB4, HOXB6, HOXB7, HS3ST2, HSP90B1, HSPA5, HTR1F, IER5L, IFI27, IGF1, IGF2BP2, IGFBP1, IGFBP2, IGFN1, IL18, IL18R1, IL22RA2, IL33R, IRS2, ITGA3, ITGA4, ITGA9, ITIH2, ITIH5, ITPR3, ITPRIP, IZUMO1, JAKMIP2, JAM3, KCNB1, KIFAP3, KLHL13, KLHL41, KRT9, KYAT1, KYNU, LAPTM4B, LARP1, LGR5, LINGO2, LITAF, LRCH2, LRP1B, LRRC15, LRRC46, LSAMP, LUM, LURAP1, LYPD6B, MAB21L1, MAB21L2, MACROD2, MAOB, MAP3K5, MAPK10, MATN2, MCC, MCF2L, MDFI, MED25, MFNG, MGP, MICALL1, MKRN3, MLIP, MLXIP, MMP16, MROH1, MTSS2, MUC16, MUC2, MUC3A, MUC4, MX2, MYCBPAP, MYO1H, MYO7A, NAA60, NANOG, NAP1L1, NAP1L2, NDP, NDUFA9, NECTIN4, NES, NFIB, NFIC, NHERF1, NOTCH4, NPIPA1, NPY2R, NRG2, NTF3, NTN4, NXT2, NYNRIN, OAF, OBSCN, OGN, OLFML2B, OSBPL7, P2RX6, PARP15, PARP8, PBX1, PCDH9, PCDHA7, PCDHAC1, PCDHB10, PCDHB12, PCDHB15, PCDHB7, PDE1A, PDE4C, PDZRN3, PDZRN4, PEG10, PENK, PHF8, PINLYP, PITX2, PKHD1L1, PLA2G4A, PLAGL2, PLAT, PLP2, PLXNA3, PLXNB2, POU3F3, PRKAG2, PRMT6, PROX1, PRR16, PRRC2A, PSD, PTGFRN, PTK2B, PTK7, PTPN23, PTPRD, PTPRF, PTX3, PYCR3, QPCT, RANBP17, RARRES1, RASSF2, RBM19, RBM6, RERE, RETREG1, RGS7, RIMS1, RIPOR1, RNF144B, RPRD2, SAA1, SAFB, SAFB2, SCN11A, SCN2A, SCRG1, SEC14L1, SELENBP1, SEMA3A, SEMA3E, SENP3, SERPINF1, SETD1A, SETD1B, SFRP2, SFRP4, SGIP1, SHC4, SHISAL2B, SHLD1, SIM1, SIRPB2, SLC12A1, SLC12A6, SLC16A9, SLC20A1, SLC22A2, SLC2A12, SLC2A5, SLC39A4, SLC4A10, SLC7A2, SLC9A4, SLPI, SOBP, SOD3, SORBS3, SOX6, SOX9, SPACA9, SPARCL1, SPATA13, SPMAP2L, SPRED1, SRRM1, SRRM2, SULT2B1, SYN3, SYNGAP1, SYT3, SYTL5, TCF4, TFEB, TGFA, TGFB1, TGFB2, TGFB3, THSD7A, TMC8, TMEFF2, TMEM178A, TMEM186, TMEM26, TMPRSS4, TNFRSF19, TNFSF10, TNFSF11, TNIK, TOLLIP, TPD52L1, TPP1, TRIM51, TRIM74, TRIP4, TRPM8, TRPS1, TTPA, UBE2QL1, UGT8, USH2A, USP53, VAMP5, VAT1L, VGLL4, VIT, VSTM4, VWA5A, VWC2L, WASF2, ZC3H3, ZDHHC23, ZDHHC8, ZFAND3, ZFHX3, ZFP36L1, ZNF462, ZNF521, ZNF728, ZNF837, ZNF853, ZNF865, ZSCAN5C
Column: pone.0160517.s007.xlsx-data_inc_FPKM-gene_id
Caption: and down chondrogenic, osteogenic and tenogenic tissues. All DE genes are in S6 file. **S7 file**  RNASeq data including FPKM.(XLSX)  Click here for additional data file

Genes (450): ABCB1, ABCC3, ABI3BP, ACSS3, ACTMAP, ADAMTS13, ADAMTS7, ADARB1, ADGRB3, ADPGK, ADRA2A, AGFG2, AHDC1, ALX1, ANK3, ANKEF1, ANKH, ANKRD53, ANP32B, AQP3, ARHGAP26, ARHGEF28, ARID3B, ASAP1, ASAP2, ASPN, ASTN2, ASXL3, ATN1, ATXN2, ATXN2L, B3GALT2, BAZ2A, BCL11B, BCL2L1, BCL9L, BCORL1, BDNF, BEST2, BICDL1, BMP2, BMPR1B, BNC1, BRD4, BRPF3, BTN2A1, C14orf39, C16orf46, C1QTNF3, C1orf54, C6, C6orf132, C9, CA11, CA2, CA3, CADM3, CALCRL, CAPRIN2, CARD10, CBFB, CCBE1, CCL2, CCN5, CCND2, CCR1, CD14, CD200, CD83, CDHR2, CFAP251, CFAP54, CFAP90, CFI, CH25H, CHIA, CITED2, CIZ1, CKMT1A, CLU, CLVS2, CNOT3, CNTNAP3, CNTNAP3B, CNTNAP4, COL24A1, COL2A1, COL9A2, COL9A3, COPS8, CPA4, CPA6, CREBBP, CREG2, CRISP1, CSMD3, CSNK1D, CST6, CTIF, CTSC, CTU1, CXCL14, DAPK1, DDIAS, DDIT4L, DGKA, DLGAP1, DNAH2, DOK5, DSG2, DSG3, EBF2, ECT2L, EFCAB5, ELFN2, EML1, EMSY, EMX2, ENDOU, ENPEP, EP400, EPAS1, EPHA3, EPHA7, ERCC2, EREG, ERO1B, ETFB, ETNK2, ETV1, EXPH5, FAIM, FAM184A, FAM193A, FAM222B, FBXL8, FBXO15, FBXO24, FGF8, FGFR2, FLNB, FMO3, FNBP1, FOSL1, FOXC2, FOXP2, FRK, FSIP2, FXYD5, GADD45A, GAP43, GCA, GFRA1, GPRC5B, GREB1L, GRM1, H2AC25, HAO2, HAS1, HCFC1, HEG1, HEPH, HGF, HIC1, HLA-DQA1, HM13, HOPX, HOXA11, HOXA13, HOXA3, HOXA6, HOXB3, HOXB4, HOXB6, HOXB7, HS3ST2, HSP90B1, HSPA5, HTR1F, IER5L, IFI27, IGF1, IGF2BP2, IGFBP1, IGFBP2, IGFN1, IL18, IL18R1, IL22RA2, IL33R, IRS2, ITGA3, ITGA4, ITGA9, ITIH2, ITIH5, ITPR3, ITPRIP, IZUMO1, JAKMIP2, JAM3, KCNB1, KIFAP3, KLHL13, KLHL41, KRT9, KYAT1, KYNU, LAPTM4B, LARP1, LGR5, LINGO2, LITAF, LRCH2, LRP1B, LRRC15, LRRC46, LSAMP, LUM, LURAP1, LYPD6B, MAB21L1, MAB21L2, MACROD2, MAOB, MAP3K5, MAPK10, MATN2, MCC, MCF2L, MDFI, MED25, MFNG, MGP, MICALL1, MKRN3, MLIP, MLLT1, MLXIP, MMP16, MROH1, MT-ATP6, MT-ATP8, MT-CO1, MT-CO2, MT-CO3, MT-CYB, MT-ND1, MT-ND2, MT-ND3, MT-ND4, MT-ND4L, MT-ND5, MTSS2, MUC16, MUC2, MUC3A, MUC4, MX2, MYCBPAP, MYO18A, MYO1H, MYO7A, NAA60, NANOG, NAP1L1, NAP1L2, NBPF14, NDP, NDUFA9, NECTIN4, NEFL, NES, NFIB, NFIC, NHERF1, NOTCH4, NPIPA1, NPIPB3, NPY2R, NRG2, NTF3, NTN4, NXT2, NYNRIN, OAF, OBSCN, OGN, OLFML2B, OSBPL7, P2RX6, PARP15, PARP8, PASD1, PBX1, PCDH9, PCDHA7, PCDHAC1, PCDHB10, PCDHB12, PCDHB15, PCDHB7, PDE1A, PDE4C, PDZRN3, PDZRN4, PEG10, PENK, PHF8, PINLYP, PITX2, PKHD1L1, PLA2G4A, PLAGL2, PLAT, PLP2, PLXNA3, PLXNB2, POU3F3, PRKAG2, PRMT6, PROX1, PRR16, PRRC2A, PSD, PTGFRN, PTK2B, PTK7, PTPN23, PTPRD, PTPRF, PTX3, PYCR3, QPCT, RANBP17, RARRES1, RASSF2, RBM19, RBM6, RERE, RETREG1, RGS7, RIMS1, RIPOR1, RNF144B, RPRD2, SAA1, SAFB, SAFB2, SCN11A, SCN2A, SCRG1, SEC14L1, SELENBP1, SEMA3A, SEMA3E, SENP3, SERPINF1, SETD1A, SETD1B, SFRP2, SFRP4, SGIP1, SHC4, SHISAL2B, SHLD1, SIM1, SIRPB2, SLC12A1, SLC12A6, SLC16A9, SLC20A1, SLC22A2, SLC2A12, SLC2A5, SLC39A4, SLC4A10, SLC7A2, SLC9A4, SLPI, SOBP, SOD3, SORBS3, SOX6, SOX9, SPACA9, SPARCL1, SPATA13, SPMAP2L, SPRED1, SRRM1, SRRM2, SULT2B1, SYN3, SYNGAP1, SYT3, SYTL5, TCF4, TFEB, TGFA, TGFB1, TGFB2, TGFB3, THSD7A, TMC8, TMEFF2, TMEM178A, TMEM186, TMEM26, TMPRSS4, TNFRSF19, TNFSF10, TNFSF11, TNIK, TOLLIP, TPD52L1, TPP1, TRIM51, TRIM74, TRIP4, TRPM8, TRPS1, TTPA, UBE2QL1, UGT8, USH2A, USP53, VAMP5, VAT1L, VGLL4, VIT, VSTM4, VWA5A, VWC2L, WASF2, ZC3H3, ZDHHC23, ZDHHC8, ZFAND3, ZFHX3, ZFP36L1, ZNF254, ZNF462, ZNF521, ZNF728, ZNF837, ZNF853, ZNF865, ZNRF3, ZSCAN5C
Column: pone.0160517.s007.xlsx-data_inc_FPKM-gene_name
Caption: and down chondrogenic, osteogenic and tenogenic tissues. All DE genes are in S6 file. **S7 file**  RNASeq data including FPKM.(XLSX)  Click here for additional data file

Genes (24): ADAMTS15, ADAMTS5, CACHD1, CNTNAP4, DPP4, DSG2, IL18, IL33R, MAB21L1, MAB21L2, MAPK10, MMD, NOVA1, NTNG1, PPARG, RAI2, RIPOR2, SLC6A15, SULT1B1, TBX18, TGFA, TMEFF2, TMEM178A, TNXB
Column: pone.0160517.s010.docx-0-mRNA_target_identification
Caption: involved in the age-related changes were identified; 16 for osteogenic and one for tenogenic (**S10 file**)  MicroRNA-mRNA expression pairing using differentially expressed miRs and mRNA.(DOCX)  Click here for additional data file

Genes (99): ADAM23, AGPAT3, ANKS3, ASNS, AURKB, BAIAP2, CAMKK2, CARF, CCDC138, CCDC69, CD59, CEP78, CERS2, CLN3, CNOT2, COL13A1, COPZ2, DPP3, DXO, EARS2, EHMT2, ELN, ELP3, EML2, EPB41L5, FAS, FBN2, FBXL5, FKBP1B, GALE, HAGHL, HMBS, HMGN1, HSPBAP1, ICE2, IL18, KCTD17, LGR4, LYSMD4, LZTR1, MAP3K13, MDH1, MPND, MRPL4, MRPL55, MSANTD3-TMEFF1, MTHFSD, MYH9, NDUFAF5, NDUFB5, NEK11, NEURL4, NSMCE2, PAICS, PAN2, PAN3, PCCA, PICALM, PLCD3, PLPP4, PLXNA3, PRKACB, PRKCSH, PRKN, PSMC3IP, RABGAP1L, RAD17, RBBP8, REEP2, SCN9A, SCYL1, SFXN1, SIRT6, SLC24A1, SLC50A1, SMAD9, SNRPA, SPIN2B, SPSB3, SRP68, TANGO2, TIMM10, TJAP1, TMEM254, TMEM53, TMEM79, TNNT3, TNS2, TRIT1, TYW5, UROD, USP28, ZNF211, ZNF395, ZNF473, ZNF655, ZNF84, ZSCAN5A, ZSCAN9
Column: pone.0160517.s009.xlsx-chondrogenic-gene
Caption: 9 differential splicing events in chondrogenic, osteogenic and tenogenic tissues respectively (alternative splicing (AS)) (**S9 file**)  Tables for each tissue type containing genes in which there was a significant difference in splicing events.(XLSX)  Click here for additional data file

Genes (7): CDK3, KCTD17, NEK3, PUM2, RAPGEF6, SMARCE1, ZMPSTE24
Column: pone.0160517.s009.xlsx-osteogenic-gene_short_name

Genes (17): EVL, FAM219A, GPANK1, MBNL1, NUP93, PER1, PEX5, POLR3G, PPP2R2A, PRDM8, PTPN4, RBPJ, ST3GAL6, SUMF2, TMUB2, TNS2, UGP2
Column: pone.0160517.s009.xlsx-tenogenic-gene_short_name

Genes (7): ALX1, HOXB6, HOXB7, MAB21L2, PITX2, RPS8, TGFA
Column: pone.0160517.s001.docx-0-Gene
Caption: gene expression markers using qRT-PCR relative to GAPDH [22]. All primer sequences are in **S1 file**  Table of primer sequences.(DOCX)  Click here for additional data file

Genes (9): ACAN, ALX1, HOXB6, HOXB7, MAB21L2, MMP16, PITX2, RPS8, TGFA
Column: pone.0160517.s001.docx-0-Ensemble_Gene_ID
Caption: gene expression markers using qRT-PCR relative to GAPDH [22]. All primer sequences are in **S1 file**  Table of primer sequences.(DOCX)  Click here for additional data file

Genes (10): ASB17, GRIK2, HOXA11, HOXA5, HOXB1, HOXB2, HOXB4, MAB21L2, PITX2, TBX15
Column: pone.0160517.s012.xlsx-chondrogenic_promoter-id; pone.0160517.s012.xlsx-chondrogenic_promoter-symbol
Caption: types (Table 7). S11 file contains all DML for each engineered tissue type and **S12 file**  Tables for each tissue type of DM at the site, promoter, CgG isalnd and gene level (FDR adjusted p-value <0.05 and methylation difference of 15% for promter CpG island and genes and FDR adjusted p-value <0.01 and methylation difference of 15% at site level).(XLSX)  Click here for additional data file

Genes (8): HOXA11, HOXB1, HOXB2, HOXB4, MAB21L2, PITX2, SULT1E1, TBX15
Column: pone.0160517.s012.xlsx-osteogenic_promoter-id; pone.0160517.s012.xlsx-osteogenic_promoter-symbol

Genes (22): ACSL4, APEX2, ASB17, ATP6AP1, BRCC3, CENPVL1, CMC4, ELK1, FANCB, HOXB2, HOXB4, HTATSF1, IRAK1, KANTR, MOSPD2, OTUD5, PABPC1L2A, PITX2, PPP1R3F, SLC9A7, SYP, TBX15
Column: pone.0160517.s012.xlsx-tenogenic_promoter-id

Genes (22): ACSL4, APEX2, ASB17, ATP6AP1, BRCC3, CENPVL1, CENPVL2, CMC4, ELK1, FANCB, HOXB2, HOXB4, HTATSF1, IRAK1, MOSPD2, OTUD5, PABPC1L2A, PITX2, PPP1R3F, SLC9A7, SYP, TBX15
Column: pone.0160517.s012.xlsx-tenogenic_promoter-symbol

Genes (166): ABCB1, ACTMAP, ADAMTS13, ADARB1, ADGRB3, AGFG2, ALX1, ANKEF1, ANKH, ANKRD53, ANP32B, ARID3B, ASPN, ASTN2, ASXL3, ATN1, BCORL1, BDNF, BEST2, BICDL1, BMP2, BNC1, C16orf46, C1GALT1C1L, C1QTNF3, C6, CA11, CA2, CA3, CCND2, CD14, CD83, CDHR2, CHIA, CKMT1A, COL24A1, COL2A1, COL9A2, COL9A3, CSMD3, CTSC, CTU1, CXCL14, DAPK1, DLGAP1, DOK5, EBF2, ECT2L, EREG, EXPH5, FAM222B, FBXO24, FMO3, FOXC2, FOXP2, FRK, FSIP2, GCA, GFRA1, GPRC5B, GRM1, HEPH, HGF, HIC1, HOXB7, HSPA5, IGFN1, IL18, IL22RA2, IRS2, ITGA4, ITGA9, ITPR3, IZUMO1, JAKMIP2, KLHL13, KRT9, KYNU, LAPTM4B, LINGO2, LRCH2, LRP1B, LRRC46, LSAMP, LURAP1, MAB21L1, MAB21L2, MAOB, MAPK10, MATN2, MDFI, MED25, MICALL1, MMP16, MTSS2, MX2, MYCBPAP, MYO7A, NAA60, NANOG, NDP, NDUFA9, NHERF1, NOTCH4, NRG2, NTF3, NTN4, NXT2, OAF, OLFML2B, PARP15, PCDHA7, PCDHAC1, PCDHB12, PINLYP, PKHD1L1, PLAGL2, PRKAG2, PROX1, PTGFRN, PTK2B, PTPN23, PTPRD, RARRES1, RETREG1, SCN2A, SCRG1, SELENBP1, SEMA3A, SENP3, SERPINF1, SETD1A, SFRP2, SHC4, SHLD1, SIRPB2, SLC12A1, SLC12A6, SLC22A2, SLC2A12, SLC39A4, SLC7A2, SLPI, SOBP, SORBS3, SOX6, SPACA9, SRRM2, SULT2B1, SYN3, TFEB, TMC8, TMEM186, TMEM26, TMPRSS4, TNFRSF19, TOLLIP, TRIM51, TRPM8, UBE2QL1, UGT8, USH2A, VSTM4, ZFP36L1, ZNF837, ZNF865
Column: pone.0160517.s006.xlsx-chondro_1_4_LFC-gene_id
Caption: expressed up and down chondrogenic, osteogenic and tenogenic tissues. All DE genes are in **S6 file**  Age-related differentially expressed genes fromtissues (±1.4 log2 fold change, FDR<0.05) for each tissues type.(XLSX)  Click here for additional data file

Genes (182): ABCB1, ACTMAP, ADAMTS13, ADARB1, ADGRB3, AGFG2, ALX1, ANKEF1, ANKH, ANKRD53, ANP32B, ARID3B, ASPN, ASTN2, ASXL3, ATN1, BCORL1, BDNF, BEST2, BICDL1, BMP2, BNC1, C16orf46, C1QTNF3, C6, CA11, CA2, CA3, CCND2, CD14, CD83, CDHR2, CFAP54, CHIA, CKMT1A, COL24A1, COL2A1, COL9A2, COL9A3, CSMD3, CTSC, CTU1, CXCL14, DAPK1, DLGAP1, DOK5, EBF2, ECT2L, EREG, EXPH5, FAM222B, FBXO24, FMO3, FOXC2, FOXP2, FRK, FSIP2, GCA, GFRA1, GPRC5B, GRM1, HEPH, HGF, HIC1, HOXB7, HSPA5, IGFN1, IL18, IL22RA2, IRS2, ITGA4, ITGA9, ITPR3, IZUMO1, JAKMIP2, KLHL13, KRT9, KYNU, LAPTM4B, LINGO2, LRCH2, LRP1B, LRRC46, LSAMP, LURAP1, MAB21L1, MAB21L2, MAOB, MAPK10, MATN2, MDFI, MED25, MICALL1, MMP16, MT-ATP6, MT-ATP8, MT-CO1, MT-CO2, MT-CO3, MT-CYB, MT-ND1, MT-ND2, MT-ND3, MT-ND4, MT-ND4L, MT-ND5, MTSS2, MX2, MYCBPAP, MYO18A, MYO7A, NAA60, NANOG, NDP, NDUFA9, NHERF1, NOTCH4, NPIPB3, NRG2, NTF3, NTN4, NXT2, OAF, OLFML2B, PARP15, PCDHA7, PCDHAC1, PCDHB12, PINLYP, PKHD1L1, PLAGL2, PRKAG2, PROX1, PTGFRN, PTK2B, PTPN23, PTPRD, RARRES1, RETREG1, SCN2A, SCRG1, SELENBP1, SEMA3A, SENP3, SERPINF1, SETD1A, SFRP2, SHC4, SHLD1, SIRPB2, SLC12A1, SLC12A6, SLC22A2, SLC2A12, SLC39A4, SLC7A2, SLPI, SOBP, SORBS3, SOX6, SPACA9, SRRM2, SULT2B1, SYN3, TFEB, TMC8, TMEM186, TMEM26, TMPRSS4, TNFRSF19, TOLLIP, TRIM51, TRPM8, UBE2QL1, UGT8, USH2A, VSTM4, ZFP36L1, ZNF254, ZNF837, ZNF865, ZNRF3
Column: pone.0160517.s006.xlsx-chondro_1_4_LFC-gene_name

Genes (64): ADAMTS15, ADAMTS5, ALDOC, ALX1, ARFGEF3, BCO2, BDKRB2, BEND5, BNIP3, CACHD1, CARD10, CCN5, CLVS2, CNTNAP4, COL27A1, DDIT4L, DPP4, DPYSL4, DSG2, ENPEP, EPHA7, GPR146, HOMER2, HOXB6, HOXB7, HTR1F, IFI27, IL12RB2, IL13RA2, IL18, IL33R, ITIH5, KCNG1, LRRC15, MAB21L1, MAB21L2, MACROD2, MAPK10, MKRN3, MMD, MT3, NOVA1, NTF3, NTNG1, OCA2, PAMR1, PDE4C, PDZRN4, PITX2, PRLR, RAI2, RIMS1, RIPOR2, SLC6A15, SPARCL1, SULT1B1, TBX18, TGFA, TGFB2, THBD, TMEFF2, TMEM178A, TNIK, TNXB
Column: pone.0160517.s006.xlsx-osteo_1_4_LFC-gene_id; pone.0160517.s006.xlsx-osteo_1_4_LFC-gene_name

Genes (34): AHDC1, ALX1, CCN5, DSG2, ELFN2, EPHA7, FGD4, FOXP2, GPM6B, HOXA11, HOXA3, HOXB6, HOXB7, HS3ST2, IFI27, IL33R, LIN7A, LRRC2, MAB21L2, MCF2L, MEDAG, MITF, MKRN3, NPTX1, PITX2, PLAT, PPARG, RPS6KA2, SPMAP2L, SRRM3, SYT16, TNFRSF11B, TNIK, ZNF462
Column: pone.0160517.s006.xlsx-teno_1_4LFC-gene_id; pone.0160517.s006.xlsx-teno_1_4LFC-gene_name

Paper: PMC4988628
